Gene lists read by software from the paper's tables and supplementary files (Rummagene). Names were converted to human gene symbols, whatever the organism studied; row order is not kept.

Genes (6): CENPA, KNL1, CCNA2, BUB1, PPIA, FOXM1
Column: mbc-35-ar141.nxml--Gene

Paper: PMC11617097
